Paper: PMC3792860
Source: Rummagene, which extracts columns of genes from supplementary tables. Genes are given as human symbols even where the study used another organism, and not in the table's order.

Column: pbio.1001676.s010.docx-0-Probe_Target
Caption: previously [61],[69]. Specific antibodies and in situ probes are described in Tables S1 and **S2**  PCR primers used to create in situ probes.(DOCX)  Click here for additional data file
Genes (9): GFAP, SPRY2, SPRY1, ASCL1, FGF2, ID2, STAT3, FGFR1, FGFR2
